Paper: PMC9286982
Source: Rummagene, which extracts columns of genes from supplementary tables. Genes are given as human symbols even where the study used another organism, and not in the table's order.

Column: ECAM2022-4172531.nxml--Protein_symbol
Caption: (CASP9), heat shock protein HSP 90-alpha (HSP90AA1), and heat shock protein HSP 90-beta (HSP90AB1) (**Table 2**)  Top-10 hub genes by Maximal Clique Centrality (MCC) score, as analyzed by CytoHubbaHSP90AA1PARP1CCND1HDAC1HSP90AB1VEGFACASP9AURKBHDAC6SIRT2
Genes (25): PARP1, VEGFA, AURKB, PTGER4, CNR1, ACHE, SIRT2, CAPN1, IL4, CAPN2, RXRA, CAPN3, CDC25B, GSK3A, TRAP1, EPHX2, FAAH, DYRK1A, PAK1, PDK1, HDAC6, NQO2, HDAC8, MGLL, CSF1R

Column: ECAM2022-4172531.nxml--Gene_symbol
Genes (9): VEGFA, HDAC6, SIRT2, CASP9, HSP90AA1, HDAC1, HSP90AB1, AURKB, PARP1
